Paper: PMC4388713 (part 2 of 2)
Gene lists read by software from the paper's tables and supplementary files (Rummagene). Names were converted to human gene symbols, whatever the organism studied; row order is not kept.

Column: pone.0122946.s002.xlsx-Tabelle1-HUGO; pone.0122946.s003.xlsx-Ergebnis-HUGO
Caption: Data set on primary tissues.(XLSX)  Click here for additional data file
Genes (1161): CAST THBS2 PTGER4 KRT19 ZC3H15 ZNF207 BLMH PLK2 PLPP3 ITIH2 GATA2 ACP5 CLK2 AURKB C1R PRKX CCNL1 SPINT2 TIMP2 CEBPG GTF2F2 ITGB1 MAK SMO CRABP1 ADAM15 ROR1 GUCY2C GZMA STK4 CLDN2 RPS4X SRC HTR2A CDK10 PTP4A2 EIF2AK2 PSME2 LONP1 POU5F1 CKS1B MAP4K4 TBP ZNF92 CCRL2 EIF5 ARHGEF12 LBR CAP2 CDK5 NEK4 CDKN1B ATF7 LCP1 PRSS12 CREB1 STAT6 TIMP3 MAP4K5 PTTG1IP UBE2A KLK2 ITIH1 GANAB TACR2 NSF CLDN8 PTH1R CALM1 PSPH FKBP10 FES EPB41L1 F11R PTPRD PPP2CA KLK3 CEACAM6 TSSK2 IRAK1 HSF2 NEK3 SGCB CD68 IKBKG HLTF STEAP3 E2F4 SERPINB8 ETV1 PTPN6 CXCR2 CHEK1 MAP2K3 BMPR1A CDKN2C CLDN9 AFDN SYK ACTA1 BDKRB2 NCK1 PTPN1 SERPINB2 OXTR IL6 LIMK1 TWF2 RBBP4 H1-0 INPP4B INPP5B EPHB3 ERV3-1 PPP2R1A SERPINC1 PRKAG2 ITPK1 TCERG1 GPR37 OGFRL1 NQO1 ATP5MC1 CASP3 MAP4K3 HRH1 ASNS FOXG1 HNRNPC PPP6C MMP9 SEMA3F ZNF22 MEF2C USP13 IER3 RB1 PTPRN DUSP9 ELK3 ZNF37A POU4F1 HTR2C CRHR1 STK38 SNX17 CAV3 MAP3K1 DRD4 UBB NDRG2 ZNF200 SRPK3 TCF4 CCND1 SSTR2 ARAF ENC1 COL3A1 ZNF208 HHEX STK11IP PI3 PPP1R2 G6PC1 PPP5C ATF2 PAK4 ZNF33A CNR2 MYLK GPR17 ADAM9 NCSTN PTH2R CAPN6 ZFX PRSS3 CDK5R2 EDNRB PPP4C RAD23A PCSK6 ZNF3 STK25 HCAR3 CTSG CASP6 TYK2 CHUK ANOS1 HCRTR2 GTF2B TUBB TGM2 ACP3 CCR7 GPR4 HEXB LARP4B INSR ING4 FPR1 PDPK1 FLT4 TRIM28 HOXD3 ZNF117 F2RL1 CDK18 CNN1 PIK3R3 CTSW TFPI2 A2M H2AC18 ITGA3 SENP6 PSMC2 PPFIA2 BMPR2 PPM1G ANKS1B GJB5 FGFR2 MAF1 ETS2 E2F1 DSG2 C1S STK24 MTOR LGALS3 RIPK1 ANXA2 MMP1 PTPA THBS4 ILKAP TFE3 PRKCZ DUSP7 ACP6 ABL1 MSX1 APP CASP5 GZMM PRSS8 CBFB NFX1 PIK3C2A KIF11 CDC42 MMP10 GRM3 IRF9 ADGRE1 S100A8 PTPRS DYRK1B PLPP2 ENPP2 GTF2E2 RNPEPL1 CDC27 CTSE USP1 CDK9 PRKAR2A SGK3 KRT18 ATF4 MPZ EPHA4 RHOBTB3 SERPINE1 TMPRSS4 FANCL PRKACA MAPK3 PRKAB1 MMP14 BRAF ITGB3 PPP2R2A ZNF141 PRKACB IKBKB FOSB BCL6 THBS3 TJP2 ZNF823 AXL RRM2 JAK2 ACVR1 SEMG1 NECTIN3 HSPB1 KRT17 PDGFRA ESM1 ADAMTS2 TWF1 WHR1 CTSC HMCES POU2F2 PPP1R12A SERPINA6 PTK7 LYN STK17B CLDN23 BATF AKT2 TLK1 FNBP4 NCAM1 CDC42BPA ULK2 TOP2A TGFBR2 YWHAB PROX1 OPRK1 PRSS16 PAK3 TPX2 PIK3C2B RAC2 CAPN2 ADORA2A PSMC4 MAPK9 PLPP1 POU3F1 ITGA6 HLA-C PRKCH NEK2 ZEB1 ENG CDX1 ZBTB17 E2F3 APLP2 ITGA7 ACP2 PSAP TMED10 SULT1A1 ICAM2 CAV2 ELANE RND3 ADRA2A PAK2 DRD2 CGRRF1 KLF10 PIP5K1A GJA4 COL4A4 ZNF138 EIF6 TLX1 PTPN13 MAPKAPK3 PTPN23 PLK1 HNF1A JUP ITK PKM VAPA PRRX1 PPP1R3A TEAD4 PIK3R4 PRKCQ ALPG ROS1 ITGA4 AURKA DTX4 SELE PPP1CA IMPA2 TNK1 FOS CAPNS1 PTGIR FBN1 SMARCA4 CLDN6 CLK3 CLK1 PECAM1 IGFBP1 NAMPT PTPN18 PTGER1 ABCA3 PRKCA NFYB CAMK1 UBTF ROCK1 EPHA7 PTP4A1 SERPIND1 CMKLR2 ADAM12 PTPN9 ADRA1D RPL5 TP53 PTK6 NR5A2 RNPEP LAMC1 AKT3 CLDN5 SPINK1 PTPRR DUSP3 SNRK HMGN2 SERPINA7 MBTPS2 TESK2 WEE1 NT5E FBP1 ZMYND8 SYMPK MYO9A INSIG1 SKAP2 PIP5K1C EGR3 DYRK4 NR4A2 P2RY14 CCNG2 BMAL1 CASP1 PBX3 ELF3 TFDP1 BDKRB1 TEK LGALS2 PIK3CD PPEF1 DYRK2 EMP1 PHKG1 CAMKK2 CCKBR BACE2 EGR1 CFL1 MYL9 ZRANB1 OCLN MITF DUSP6 PICALM PRKAG3 HNF4A RBL2 ADAM17 STAT3 NEBL EXOC4 MON1B CNR1 ALPP PHKG2 ADCYAP1R1 EIF4A2 CDKN1A MYO10 STAT2 TBXA2R INPPL1 PTGER3 PBX2 FURIN CASP9 TJP3 DAPK3 SIM2 SMC1A ANXA10 HABP2 FOXJ1 ATM CASK LY6E RPS6KC1 S100A9 RAP1B ACP1 CAV1 ITGA5 PSMB9 AQP3 PRKG1 JUNB NAIP PTPRC KLF1 TFAP2C TGFB1I1 HTRA1 TAF11 TRIO FLI1 TLK2 CHRM1 PIGC TTF1 RAB22A SH3BP1 CXCL12 HSPG2 CNTN4 MYCN ADORA3 FN1 SLC37A4 PTPN7 RBP1 MAP3K4 MAP3K8 PPP1R12B PBX1 BACE1 PRKAG1 CSNK2A1 VEGFA PTPRU HSPA4 MAP3K14 CD99 MAFG IMPA1 CLDN15 CYBRD1 CAPN7 DES SERPINA2 MED27 DDIT3 INPP5D IRAK2 PXN PRKAR1A CTSO EDNRA CCL2 ULK1 PPP1R1A AVPR1A DDR1 SSTR3 ATF1 GSK3A USP6 DUSP1 CDK7 PIK3C3 PTPRG CDK14 CDH1 PTPRE AMHR2 PHF3 PABPC1 FOSL2 ATF3 ZBTB22 GRK6 IDI1 ADAMTS3 NELFCD HPN CKAP2 PLOD2 NECTIN1 PTPN11 ALDH7A1 HNRNPF SMAD5 STK38L SREBF1 ACVR2B CYB561 SEPTIN7 PRKDC DAPK1 DSG3 GRB10 CLDN16 SNX3 MAPK11 CIT AKT1 ADD3 CCN1 DUSP8 PPP2R3A NMBR SERPINB3 PLK3 EXOC3 MMP3 TXK CCND3 ADRB3 CSNK2B IGF1R PLAU SEPTIN2 BMPR1B HDGF DTNA TJP1 USP20 CTDP1 IL1B POLDIP2 CUL1 VCAM1 ZNF85 SLPI USP7 SMAD4 TEC DDR2 PLAT PKN2 FASTK GCH1 SGK1 YES1 GATA1 PTPRN2 CSNK1A1 PRKAA1 PTGFR MASP2 CDK6 CELA3A ANXA5 NPTN KIT EGR2 PPP1R8 ADAM28 DUSP11 ZNF354A PPP1CC MMP13 BCKDK MAF P2RY2 PIKFYVE RAN MDM4 EVPL FLT1 PTPN4 YBX1 DYRK3 PRSS21 MAPK10 ITGB5 UAP1 PCSK2 CTNND1 ZFP36 CCNA2 PITPNM2 LTK TCEA1 LIMK2 BAMBI USP15 LEF1 GEM GAS1 MAD2L1 TMEM184B CDH2 GAPDH GCGR YY1 NET1 MAPK7 UBE2H CXCR5 CAPN1 PCNA MCL1 PROC SDC2 GRK5 IFI16 SCTR RPS6KA1 CSNK1G3 CLDN10 NFYC PIK3CG TFDP2 CD44 ESPL1 PTPRK RPS6KB1 PRKD1 POU2AF1 STAT4 S100A16 MAP3K11 JUN FOSL1 CCN2 GPR183 MPPED1 MC1R S1PR4 TSN RNF2 SERINC2 VARS2 PRKACG AGTR1 PDK2 FCGR2B GATA6 CTNND2 CDKL1 CASR SP1 PPP2R5E CCND2 GLI3 SERPINA1 PDLIM5 SERPINF1 HIPK1 FUS CD72 TAF5L PIP5K1B ACKR3 HMGCR USP19 SIX1 ZNF345 USP18 GATA3 NFATC1 PMPCB POU2F1 CLU SERPINI1 EIF1 NFE2L1 ITGB2 MADCAM1 MAP3K2 CDC14A PRKCI PPP3CA ASIP ZNF146 DSC2 KPNA2 RPS6KA6 MST1R FUT7 SF1 TFRC EPHB2 MID1 EEF1G GJB1 MAP3K7 ITGA1 SPINK2 SUPT4H1 GJA1 ZNF226 RAB11FIP4 USP21 DEK GPR22 LMTK2 NFE2 MUSK SPIB CDK8 PRKAR1B DPF2 KLK6 EIF4B FRK ZNF184 NCOA2 CDHR1 SQLE CLDN7 MKI67 CLDN1 USP24 CTNNA1 PPP2R5B PPP1R3C PRKG2 PPP3CB ADRA1B GPER1 CSNK2A2 ARRDC4 PSMC6 CXCL2 KLK5 TAF9 THBS1 PHKA2 CDC14B CCR10 CYTH1 MYNN TNC CGN RBBP5 MAP3K6 ADAM10 TCF21 SOD1 MAPK4 C2 MET CASP8 PEX19 PAX5 STC1 EDN1 CAMK4 FYN RFC3 AZU1 LASP1 TAF4 DUSP5 TMEM181 ALDH1B1 DLX4 FER CDKN3 PDK1 CASP4 CNTN1 MBTPS1 TYRO3 HCLS1 EPHB4 RBM12 CTSS PTPRM ADORA1 F3 PPP2R2B USP22 ZNF91 CNTN6 STK16 GABRP RYK P2RY6 SDC1 ZNF235 CDK20 ITGB4 MMP2 NTSR1 SELL ZAP70 LHCGR CDK4 HOXA1 NHLH1 SYNGR2 CAMK2A THBD PPP2R5A GPR19 KLK10 ITGA2 KAT6A CSNK1D BAIAP2 GTF2F1 SERPING1 SSNA1 VIM PRKCD RFC4 CDC34 RPS6KA5 CDH3 FPR2 CCNG1 TUBA1B FEN1 TCF7 HNF1B MYBL2 HTR1B TNFRSF10B ADAMTS1 AURKC GZMK ACVR2A MYT1 DCLK1 PTPN21 ARL6IP1 CTNNA2 MAX KLF5 TNFAIP3 CTCF KLK7 SMN1 HOXC11 ZNF41 TPP1 PTPN12 MSH2 RORA STK3 CDH4 HIVEP2 CSK CKS2 CCNH MAP2K4 GRM7 PSMB8 NUSAP1 UGT1A7 PTGER2 IFRD2 PPP1R14B SERPINH1 MUC3A RNGTT PTEN CASP7 PTPRJ CHEK2 ID3 RIPK2 PRKAB2 SPHK1 USP29 TAF10 GTF2I CCNE1 HAPSTR1 HOXB5 CDC16 GTF2H1 PHKA1 ABI2 GSK3B PMEPA1 MKNK1 SERPINE2 PITX2 PPM1A MERTK NPHP1 GJB3 CTSL STK17A ACTN4 NR2E1 PAX8 ALPI ZNF136 PPIA AARS1 MAP2K6 RPA1 CALM2 DUSP12 TGFBR3 PSG9 NTRK3 TMBIM6 TCF12 PTPRA SEPTIN5 ROR2 ROCK2 CDC25B CXCR4 GRK4 CAMK2B INPP1 TF PPP1CB PPP1R10 PTPRZ1 PTPN2 S100A12 NPR1 CASP2 PPARG PRKCG ACVRL1 PPP2R5C RPS6KA4 RELA EPHA1 MRE11 REG4 PSMB7 SNAI2 GAK GPR3 PRKAR2B SMAD1 PPP3CC GATA4 ADORA2B ZNF140 FOXF2 P2RY1 EPHB6 PPM1D MTF1 LGMN MRPS9 DNAJB9 EGF DUSP2 CDC25C PTPRO EPHB1 CDK16 FGR FLT3 ERCC3 SRPK2 PTK2B DYRK1A FOXC1 MAPK12 GRK2 CDK2 COL6A3 LRRFIP1 PIK3C2G MARK3 PPP2R5D PPP4R1 PTP4A3 MAPK8 SPINT1 BTK CSNK1E CALCR VMP1 SP2 NFYA PSMC5 CENPF KLF6 PPFIA3 CCNC CDK17 HTRA2 KDR NPR2 PIK3R1 INPP5A HOXA4 ADRB2 DUSP4 CDC25A RAF1 RRM1 CLDN4 CDKL5 TCF3 GZMB PPP1R7 PAK1 MCM3 C6orf62 FEZ1 KLK8 CCNB1 SDC4 HGF MAPK14 FOXD1 CDK5R1 FGFR1 CXCL8 RPS6KB2 PPFIA1 HIVEP1 EPHA2 ACTG1 ERBB2 MYC PLK4 BUB1B SEC63 FGF7 PTPN14 MRPL35 PPP2CB MLST8 USP12 CTNNB1 CNOT12 GTF2H3 MAPK6 BNIP2 BRF1 ADRA2C CALM3 CDC37 GRM8 USP9X CDKN1C STAT5B RAC1 BMP1 BRCA1 MAP2K1 USP25 FADS2 NR4A3 PTGS2 TACC1 PDK3 PTK2

Column: pone.0122946.s001.xls-Tabelle-Unnamed_2
Caption: functional analyses. The complete list of selected candidate and control genes is given in **S1 Table**  List of genes represented on the reverse transcription arrays.Raw data of all gene expression profiling experiments can be accessed at http://www.staff.uni-marburg.de/~buchhol3/RevTrans/:(XLS)  Click here for additional data file
Genes (58): MMP2 NFATC1 TM4SF1 PLAU GTF2F2 BIRC5 NKX2-5 ZNF22 EDNRA CDK16 CCND1 FOXA3 PTPN2 RABAC1 PPM1G SUN2 IFI27 CDC37 CYP4F12 AGR2 SQLE UNG CHUK FASTK DUSP1 KCMF1 ANXA2 CCL14 TIMP2 MAP3K11 POLR3K LGALS3 AMFR TFF1 TAPBP S100P PROC CPNE1 GRK2 CFL1 IL13RA1 ELF3 GSPT1 CST3 SPINT2 MARVELD1 CRABP1 CNR2 LGALS4 GPRC5A SDC1 H1-0 S1PR4 DDR1 RAB34 ATF3 GPR183 PLAC8

Column: pone.0122946.s007.xlsx-Tabelle1-Gene_Name
Caption: Data set on the PaTu-8988s and-t differentiation model.(XLSX)  Click here for additional data file
Genes (1018): KLF10 MAP3K11 PPM1D SMAD5 PRKAR2B TFDP2 SIX1 RBL2 SMN1 NEK3 AURKC ADAM12 DDIT3 NFATC4 PTPN7 E2F5 WEE1 CCL21 LHX1 PRKDC ITGA6 SERPING1 COL3A1 GATA4 KLK8 RCE1 ICAM1 DDR2 AGTR1 NAIP CCL14 USP1 CAPN6 CXCR4 RPS6KC1 TIMP2 GPR22 PAX8 CAPNS1 HOXB5 IFNGR1 ASIP FLT3 MAP3K1 TTF1 CCN2 KAT6A FADD PMPCB HDGF DYRK2 GUCY2C MERTK PTPRJ BRF1 ZFX YWHAB SIRPA MAX IRAK1 PIP4K2B USP8 C6orf62 ALAS2 PSMC5 CCL5 FGFR1 MTF1 STK17A FOS ROS1 IGSF6 NPTN EPHB1 PTPRO IGSF1 CASP6 TLK2 PPEF1 PHKA2 C2 PF4 ATM MAPK12 SMC1A MS4A2 SMO SERPINB5 PRKAR1A PPP4R1 FOXJ1 SRPK2 GRK6 PELI1 ANXA10 BTG1 PLK2 RIPK2 CDC27 PDK2 GCGR PTPRCAP MED27 STC1 EEF1G NSD3 ITPK1 F2RL1 PPP3CB TFAP2C EPHA4 PAX3 CDC16 PRSS8 ZEB1 GAPDH ITGB1 PECAM1 CNR1 LTK MMP10 FAS MYT1 ZNF85 KLK5 MAPK8 TGM2 MAPK4 ZNF823 PAK4 BTK PAK1 PTPN12 PSMC4 PRKCH HIVEP2 USP7 MARK3 CDHR1 LY6E PIP5K1A SYK GRK2 RAP1A SULT1A1 S100A16 DDR1 GZMA ESM1 DUSP4 CDKN1A TNFRSF10B ICAM2 LONP1 ZNF345 CYBRD1 INPP5B MET EPHA2 CYTH1 USP12 CLK2 SQSTM1 SEMA4D TMED10 RORA TBP EDNRA GATA2 RPS6KA6 PRSS3 SNAI2 ARHGEF12 CSF2 TCF21 SEPTIN7 PRSS12 RPS6KA1 PRKCQ ENTPD6 SURF1 EIF5 AXL S1PR4 PHKG1 NT5C2 CD44 NMBR STK11 EIF4A2 MEIS3 PPP2R5E UBQLN2 H1-0 MAP3K6 MMP9 MEOX1 CD99 MAP4K2 MMP3 ROR1 PTPRZ1 RBBP5 SOD1 RPS4X STEAP3 SERPINA3 SMAD4 PBX3 MSH2 REG4 CDK2 GATA3 MYLK JAK1 SERPINA1 LASP1 USP24 BCR BRAF SP2 UBE2J1 CDC37 SUPT20H SERPINA2 SERPINA7 ZNF146 IL22RA1 GABPB2 CSNK2A1 RAB11FIP4 CXCL6 CCL19 TMPRSS2 PPFIA1 LTA EPB41L1 PDGFA TCEA1 SMARCA4 TNFRSF1A PTPN21 CARD9 PI4KA CDK9 PTBP1 ALPG RNGTT PLK4 TMEM181 PPP2R2B CASP3 SUPT4H1 IL20RA RAF1 CCR5 EIF6 NEBL AMHR2 DUSP8 DAPK3 TRADD PTPN11 HTRA1 ULK1 CDKL1 NR4A3 SLAMF1 PTPRG HNF4A GPR3 ETV1 RFC4 NTRK1 SRPK1 SGK3 KLK2 PSME2 TSN SSBP1 CAPN1 PRKACG BLK RPS6KA4 LEPR PTPN22 KLF6 ZNF235 VAPA FYN CASP7 HCRTR2 CASP1 AURKB FER ALPI TNFAIP3 FES PAFAH1B1 PRKAB2 CD33 SERPINA9 SREBF1 HHEX HTR2C PCNA CSTF3 MAP2K7 PI3 PIP5K1C PPP3CC KRT18 PTPRU MBTPS2 PTPRD CCRL2 TBXA2R PPP2R5C PPP1R14B HTR1B PTPRN2 PROC ADORA3 PTK6 HEXB ERBB2 SSNA1 CAMK1 ZMYND8 NIBAN3 TUBA1B RNPEP MDM4 IK EPHB3 STK25 APAF1 ZC3H15 ACTG1 PTP4A3 PPP1R7 CSNK2A2 PTH2R DAP DUSP7 CLDN23 ERCC3 SNX3 IER2 LBR PRSS2 ACP5 CD27 FRK CTTN BMPR2 CD84 NTRK3 PPP5C EVPL LIMK1 CBFB BMP1 POU2F2 CDK6 GTF2B PPP1R8 VEZF1 TYK2 MASP1 CHEK1 TFAP2B MAPK1 GMNN RND3 HUNK PPP6C TEK PRKD1 TMEM184B GTF2E2 TEAD4 DRD5 DCLK1 FOXC1 USP20 NEB TXK CSK PTPRC CSH1 KLF5 CTSW CDC25C HPRT1 LARP4B USP22 EGF FKBP10 CASR TESK2 DSP HMCES E2F3 HLTF JAK2 TFE3 PRKG2 DTX4 P2RY6 CGRRF1 PLPP1 KDR TCF4 CCNG2 MAP2K4 PIK3R3 STAT2 AKT3 ING4 CEBPG MAP4K5 TWF2 CD22 TNF ICAM3 IFNAR1 MAP2K1 NFYB PTGIR PSPH MKNK1 PHKA1 CLK3 RAB22A SMAD1 CCL3 STK3 PHKG2 ZBTB22 CSNK1A1 ANOS1 SPINT1 PRKAG2 CNR2 CASP4 CCNH CDKL5 SEC63 MCM3 EGR2 LHCGR PLAU ID3 PTPRN MMP2 SKAP2 GORASP1 SERPINE2 TAF5L MAP3K7 KIF11 MMP13 PIP5K1B TGFB1I1 NEIL1 GLP1R PLAT ROCK1 AVPR1A PTGER3 CALM2 SERPINA6 PTPN13 HSF4 TAF1 MAP3K8 AQP3 PRSS16 PLK1 MAP3K4 EMP1 TNFSF11 INPP5A DES CDK4 ZNF200 PRKAG1 VAMP7 ADAMTS3 HSPB1 FPR1 ALAS1 PIGC MAPK9 CCND1 TFRC PPP2CA SELE UBE2A VIM TK2 BLMH LIF RBM12 TMPRSS4 PSMB8 PTH1R PPP2R3A CNOT12 KLK3 PABPC1 FLT1 ARAF INPP5D TUBG1 GPR17 ROR2 SELL NFE2 OXTR SEMA3A PTPN4 RB1 GANAB PPP3CA GZMM BATF CSNK2B CAPN2 SLPI PKM SERPINB8 DUSP2 ADD3 MAPK7 ACVR2B MAK VRK2 MAP3K14 IKBKG MAF1 CD37 PDLIM5 MAPKAPK3 HNRNPC DUSP1 PIK3R4 WHR1 MAPK10 INPP4B SERPINI1 PPP1R3A CD19 AURKA CDKN1B NFE2L2 CFL1 TNFRSF21 RAC1 SNAP91 MEF2C KLK6 MAP2K6 TAF9 CXCL8 HABP2 TEC UCP2 CCL1 ZNF354A TMEM97 STK24 PSMB7 CYB561 CD59 CDKN1C SIM2 PAK2 MMP1 ADRA1A ADGRE1 CAMK4 CAMK2B MAGEH1 TCF12 MYBL2 NELFCD LGMN ERV3-1 MAPKAPK5 CD74 CDK5R2 E2F4 SRPK3 CCND3 LYN SHOC2 NFYC PRKCB PTGER4 OPRK1 SLC37A4 EPHA7 PTTG1IP PPP2R2A SEPTIN2 STK4 ABL1 CCNC PPP1R3C TWF1 NQO1 F3 ZNF117 VIPR1 DYRK4 C1S DUSP6 ZNF22 SOCS2 PPP2R5B DPF2 AARS1 HYCC1 GRK5 ZNF41 CEACAM6 GAS1 HTRA2 KLK10 IGLL1 RRM2 NAMPT DYRK3 TMBIM6 EGR3 CTSS GTF2H3 CDK2AP1 ATRAID CDK17 GAB2 GRM8 P2RY2 PLPP2 PTPN9 IRF8 MAP4K3 CD1C PSMB9 STK17B CARD11 ACTN4 MAP2K5 CR2 PSMD5 CCL8 PPP1R12A CD24 MBTPS1 SNX8 PTGFR CTDP1 RPS6KB2 CASP5 PPM1A ADAM28 CAP2 FCRL1 PTP4A1 FLT4 NKX2-5 TLK1 ITGB3 MTOR HTR2A TESK1 CRLF1 CALM1 PRKCA GABRP RPA1 KMT2A FPR2 TF PRKAR2A CCL7 PIK3CG PPP1R2 PKN2 FCER2 SCP2 BNIP2 DYRK1A PIK3C2B GSK3B CDK7 YY1 GLI3 USP18 DRD4 APP TYRO3 MASP2 PPIA CASP2 ILK STK16 SPHK1 TNFSF10 LRRFIP1 CD83 TACR2 TAF11 CCL15 HLA-C CKS1B SSTR3 CHUK CDC34 PTPRF RPS6KA5 PAX5 CSNK1G3 PSMC1 CASK ELANE MDK ACP1 CCNG1 CASP8 LMTK1 SERPINF1 A2M FOXF2 CCL13 GTF2H1 CAST USP25 ITK BTNL9 PRSS21 PTPRM STAT5B FNTA USP15 CALCR MARK2 CARD6 IRAK2 TIMP3 KLF1 TFPI2 PRKG1 E2F1 FNBP4 MAFG SMAD6 USP29 CCL20 SPINK2 PTPN1 NLRP1 PPP2CB ROCK2 USP9X RYK TIE1 ZNF207 CDK14 LIMK2 PRKAA1 CASP9 CAMKK2 ALPL UGT1A7 C1R TRIM28 FGFR2 BMPR1A TFDP1 GRM7 FASTK DEK PDGFRB PIK3C2G EPHB6 F11R CCNA2 RIPK1 NET1 ABI2 ACP2 HAPSTR1 ZAP70 CIT ZBTB17 MYCN PDK3 RUBCNL MAP3K2 SEMG1 CISH IRF9 PPP2R5A CDKN3 BDKRB1 PTPN6 BDKRB2 GRM5 DAPK1 CTSC CCL16 ADCYAP1R1 BMPR1B FCGR1A BCKDK CD40 CDK20 FOXD1 NFATC1 PRKCZ PSAP ITGB1BP1 TACC1 GZMB RAD23A BUB1B POLDIP2 IKBKB CDK18 PPP1R10 CTCF EPOR ITIH1 PKN1 TGFBR2 TNFRSF11B PEX19 IGF1R HNRNPF SPINT2 CRADD SMARCA1 CAPN7 AKT1 GRB10 PPP1CC INSR SPINK1 SGCB CD2 CCL23 CD79A CDC25A CXCL12 FUS TAF12 GPER1 KRT17 ACVR1 GAK NEK2 STAT6 MAP4K4 UAP1 ATF3 EPHB2 BCL7A SGK1 GRM3 EXT1 ITGA4 SNX17 YBX1 THBD NPR2 MITF GTF2F1 CXCR2 PDK1 FN1 MSX2 PTK2B PPP3R1 EPHA1 ZNF33A DUSP5 CREB1 SYNGR2 THPO CD5 HIPK3 CCL4 ADAM17 PPP1R12B PIK3CD MAPK3 PCSK6 CDK5 TNFRSF4 ZNF208 CDK10 SQLE STAT3 PTK2 VEGFA BAG4 PRKCG BIRC5 LIFR MAPK11 TP53 CDK5R1 INPPL1 FEN1 GRK3 IGHMBP2 PRKCI SCTR RPS6KB1 ELF3 SERPINB2 TSSK2 CALM3 GTF2F2 CD80 CDC25B HPN MMP11 CERT1 CSNK1D MUC3A PHF3 SRC USP19 MST1R CDC42 CCKBR USP13 GTF2I DUSP3 HRH1 EPHB4 CCL18 ZNF92 PRKAB1 MID1 IL7R PFDN5 KIT NT5E PIK3C2A PRKACB FCER1A ACVRL1 PPM1G BCL2 HSPA4 CXCL2 BRS3 CDK8 ADRB3 CDC42BPA NPR1 USP4 CELA3A PPFIA2 CXCL3 TPP1 GPR39 KLK7 ADRB2 PLOD2 ADRA2C POU2AF1 CSNK1E PCSK2 ADAMTS2 CDC40 FGF7 MAPK6 ETAA1 PPP4C NCOA2 GTF2H4 CUL1 PRRX1 FEZ1 ACVR2A RNPEPL1 PPP1CA EDNRB EZH2 PPP1R1A DUSP11 PIK3C3 NDRG2 PDPK1 INSIG1 STAT4 NSF EGR1 PPP2R1A APLP2 IER3 GZMK FOSL2 PTEN USP6 CD46 NCSTN ALPP PRKAG3 USP21 STK11IP MAPK14
